Paper: PMC5147460
Gene lists read by software from the paper's tables and supplementary files (Rummagene). Names were converted to human gene symbols, whatever the organism studied; row order is not kept.

Column: main.nxml--I_Gene
Caption: to NMDAR function and plasticity at glutamatergic synapses featured prominently (see Fig. 4 and **Table 1**)  Lists of genes that are associated with schizophrenia. A list of specific citations for the table entries is available from the authors. See also (Schizophrenia Working Group of the Psychiatric Genomics, 2014)Genes reported with genome-wide significance, or showing strong evidence for pathogenicity within deletions/duplicationsNMDAR/GRIN2AGRM3AMPAR/GRIA1ACACNA1CNRGNMIR137TCF4C10orf26CACNB2, CACNA1I, CACNA1CZNF804ATSNARE1EPHX2SRRDRD2SLC38A7PLCH2NRXN1MEF2CCNNM2VIPR2Genes with weaker evidence of linkage to schizophreniaNRG1ErbB4G72DAAODISC1DTNBP1COMTCHRNA7GRM5PPEF2LRPB1LRP1PRODH
Genes (26): TSNARE1 GRM3 CHRNA7 PPEF2 DTNBP1 NRGN MEF2C EPHX2 LRP1 DISC1 PRODH COMT PLCH2 SRR CACNA1C ZNF804A TCF4 WBP1L VIPR2 DRD2 DAO NRXN1 SLC38A7 NRG1 GRM5 CNNM2
